Paper: PMC9043362
Gene lists read by software from the paper's tables and supplementary files (Rummagene). Names were converted to human gene symbols, whatever the organism studied; row order is not kept.

Column: Table7.XLSX-Sheet1-Primers_sequence
Caption: Click here for additional data file
Genes (7): ILF3, PSMD6, STC2, PSMC4, GRN, RABEP2, GAPDH

Column: Table8.XLSX-different_immune-related_genes-gene
Caption: Click here for additional data file
Genes (590): COPS5, MFN1, PI3, ING4, GRN, TNFRSF6B, IL34, SNAP23, SPON2, TLR2, ULBP3, DHCR24, AKT3, CXCL1, RIGI, TGFBR1, GNRH1, RARG, NFAT5, GPSM1, SLC29A3, SHC2, RNF5, RB1, FLI1, ACVR1B, HSPD1, CXCL17, UCP2, EED, HAVCR2, MAPK1, CFTR, CXCL16, PELI2, CMTM6, TG, CLEC11A, IGF2, FCGR3A, AXL, TNFSF10, ATF3, SRXN1, PIK3CD, SH3BP2, HMGN2, MAP2K3, PRMT1, TRIM7, PSME3, PPIA, PSME2, LYN, ITGAV, JAG2, ANOS1, DHX9, SPI1, HSPA2, UBR1, TSC22D3, XIAP, PML, ANXA2, INSR, ALB, IFIT5, LTB, MAVS, IL20RB, ZMYND11, TRIM56, PSMB8, IFI16, CAPRIN1, STAP2, BST2, FXR1, PSMD11, PSMA7, HLA-A, ADA2, PDGFB, RFXANK, MAPKAPK2, LMBR1L, C4A, LCN6, HSP90AB1, VEGFB, CD14, STAT1, VPS45, FABP5, CCNA2, LTB4R, SIAH2, IL11RA, IRF3, ITCH, ENDOU, CXCL11, SLC40A1, GPR17, CD3D, INSIG1, CD36, NR2C1, IGF2R, KHSRP, SERPINB9, CTNNB1, CXCR2, MOV10, ACAP1, ADAR, BRD8, CBL, NR2F1, MUC1, PSMD5, AQP3, XCL1, VEGFA, GAST, OAS3, CCN1, SDC2, OAS1, HDAC2, PIK3C3, INHBB, SAMHD1, PRDX2, SDC3, GREM1, HLA-DPB1, CCL4L2, G3BP1, IL4R, IRF2BP1, NAMPT, LCN10, PRDX1, CKLF, FCGRT, ACTG1, WDR62, BMP8A, IMPDH2, LGALS8, CANX, ULBP2, CXCL2, SMARCE1, RAET1G, CBLC, S100A6, DUSP1, PAK1, SEMA4C, MASP1, SKIC2, USP2, S100A9, NFKB1, TNFRSF10B, XRCC6, RPS6KA4, XBP1, PPARG, DHX33, RCOR1, XRCC5, SECTM1, ISG15, PSMC2, CCN3, MAP3K8, NFKB2, IFIH1, FABP6, BIRC3, RUSC1, FGF3, PSMD13, PLA2G4A, PSMD1, LTB4R2, RAET1E, PDCD1LG2, FGFR3, CCL23, FGFR1, RNF31, FGF19, NRP1, LIMS1, CFP, C7, ANGPTL4, CCL19, PLXNB1, ELP2, IGF1R, SCGB3A1, PTAFR, NFATC4, DKK1, ANXA1, ABL1, CALR, RIPK2, CTSL, PPP3R1, CTSD, IGF1, NTS, DUOX2, TNFRSF10A, HSPA1B, RAC2, S100A13, IL1RN, PPARD, RORA, SAA2, ANO6, MET, TRIM37, NLRP1, RAF1, IL18, CNPY3, FGF7, CCL21, PLAUR, LGALS9, RAD21, GAS6, CASP7, IL24, ZAP70, ANXA6, KITLG, CTSG, TRIB3, PROCR, NCOR2, PSMC4, FAM3B, GP2, IFITM1, INPP5D, CRIM1, BGN, CMTM3, LGR4, BMP1, JAG1, MST1R, CX3CL1, CFB, GLRX, RELB, HSPA6, IL36G, CXCL9, CALCOCO2, PIK3R2, ATF4, USP4, JUND, IL33, PLA2G2A, SREBF1, CSF3, SOS2, CALM1, FLT3LG, JUN, IFNGR1, MKNK1, S100B, TK2, PQBP1, GMFB, SNX27, IFIT3, F2R, HRAS, CSF1R, TGFB2, FYN, IL2RB, TYK2, CTSH, CYBB, PGC, NR1D1, ARRB1, RABEP1, LRRFIP1, GREM2, AIP, GSTP1, RXRB, NFKBIE, CXCL8, TNFAIP3, SIRT1, BCL10, F2RL1, NXN, RBP7, SPP1, S100A7, RAD23A, CTNNAL1, ACKR3, TBK1, TNC, PRKCD, LYZ, CCL14, APOBEC3F, PIAS3, YJEFN3, IL17RE, TRIB2, ITGA3, UBXN1, AKAP10, PTN, CCNT1, ARTN, SP1, PLXND1, VCAM1, C1QBP, LRRFIP2, ILF3, PSMC6, ERAP1, FCGR2B, CAV1, PLXNB2, MSR1, TRIM28, GNAI1, MFF, SEMA3B, STUB1, BID, IFI6, HLA-B, IL27RA, IFITM2, NFYC, ADRM1, HSF1, PAK2, CD79B, CCDC88A, FSTL1, UCHL1, LGALS1, TNFSF13, RAC1, ARF6, PSMD2, PSMD3, CMTM8, ELF4, FCGR2A, NR1D2, CLDN4, CDC42, MMP7, PTPN11, FADD, SDC1, NUDT6, S100P, ATF2, CRKL, SPINK5, NFYA, NFATC1, SBDS, MFN2, RFXAP, NEDD4, STIM1, IFIT1, CASP4, TRIM32, PSMD10, NTF4, CISH, IL17RA, STC1, SEMA3A, IL13RA1, HNRNPL, ITPR1, C1QA, TNIP1, BMP8B, PMAIP1, TNFRSF14, LRRK2, SDC4, GOPC, ZC3HAV1L, BMP2, SERPINA3, SEMA3C, AKT1, BMPR1A, ZYX, HMGB1, NRAS, CAMKK2, ABCG1, NR3C1, CXCL14, NAIP, MLST8, PLXNA1, IFI27, CSRP1, CTCF, NEO1, NENF, DICER1, OASL, TXLNA, PSMD6, TP63, RARA, PLK1, PTGES, HLA-DRB1, VASP, ELF1, EGLN2, GSK3B, ACTA1, PDGFRB, NPR1, TUFM, PIK3CA, SYK, KLRK1, NTF3, PTGS2, SKP2, STC2, YWHAE, ILK, FOS, SNCA, CASP3, ULK1, TAP2, EIF4E, BMP7, LEAP2, SARM1, PCBP1, POLR2F, AZGP1, PRF1, VAV2, C3, MAP3K5, ERAP2, LY96, ZC3HAV1, SOS1, OSMR, UBQLN1, DDX21, HLA-DRA, BLNK, WNT3A, PDIA3, F2RL2, S100A14, TOLLIP, PPP4C, GLI1, HFE, RABEP2, DDX17, EDN1, ADIPOR1, LANCL1, ATG12, SOCS3, UBE2N, REG1A, NRG1, TRIM21, IFIT2, CD81, MYDGF, IRF6, ABCA1, DEFB1, HCK, NPPA, GBP2, RIPK1, APOBEC3C, VIPR1, IL32, EIF2AK2, JAK1, PSMC3, AKT2, ELN, LGALS2, ZBTB16, SAA1, SERPINE1, NMB, SIRPA, TNFSF12, FGF11, SMAD4, RSAD2, UCN2, PRKDC, FGFRL1, PIK3AP1, CSF1, RARRES2, DCK, IL17RC, RORC, GIPR, HSPA5, ISG20, LTBR, FURIN, THBS1, GKN1, PCBP2, SYTL1, TNFRSF1B, BPIFB2, PSME1, PSMC5, TPSB2, MUL1, PTGER4, IDO1, KRAS, TRPC4AP, SEMA4F, PGLYRP3, PRKX, CTSB, CCL5, HSP90AA1, CFH, ATG5, SUGT1, FAM3D, CD79A, MANF, SENP2, ITPR3, PIAS4, HLA-F, LY86, IFRD1, MAFB, DDX60L, OAS2, FLT4, CSF3R, AAMP, CCR1, TYMP, HSPA1A, GNAI3
